Paper: PMC13586638
Source: Rummagene, which extracts columns of genes from supplementary tables. Genes are given as human symbols even where the study used another organism, and not in the table's order.

Column: PLB-28-1899-s005.xlsx-Sardinia_woods-Sample
Genes (7): FAU HTR1E RPS23 RPS24 RPS25 RPS26 RPS27
